Paper: PMC9526148 (part 3 of 4)
Source: Rummagene, which extracts columns of genes from supplementary tables. Genes are given as human symbols even where the study used another organism, and not in the table's order.

Column: mmc3.xlsx-delta_pig_mouse_markers-Supplementary_Table_2F_Enriched_marker_genes_in_pig_and_mouse_delta_cells
Caption: Supplementary_Table_3Enriched marker genes of endocrine cell types and their conservation
Genes (1191): ABCG2, ABHD11, ABITRAM, ACAA2, ACAT1, ACBD3, ACOT7, ACP2, ACTA1, ACTG1, ACTL6A, ACYP2, ADAMTS5, ADGRB3, ADGRD1, ADH5, ADI1, ADSL, ADSS2, AGA, AGTR1, AHSA1, AIG1, AIP, AKAP7, AKIRIN2, AKR1A1, AKR1B1, AKR7A2, ALDH1A1, ALG3, AMIGO2, AMOTL1, ANKRD29, ANKRD37, ANKS4B, ANP32A, ANXA5, AP1M2, AP1S1, AP1S3, AP3S1, AP4M1, APMAP, APOO, APOOL, ARF1, ARF4, ARF5, ARG1, ARL10, ARL2, ARL3, ARL4A, ARMH1, ARMH4, ARPC3, ARPC4, ARPC5L, ARPP21, ASF1A, ASIC2, ASNS, ASNSD1, ASPH, ASS1, ATG3, ATL1, ATP23, ATP5F1A, ATP5F1B, ATP5F1C, ATP5MC3, ATXN10, ATXN7L3B, B3GALNT1, B3GAT2, B3GAT3, B4GALT4, BAALC, BABAM2, BAIAP2L2, BAMBI, BCAM, BCAS2, BCAT1, BCL11A, BCS1L, BDH2, BEX3, BEX4, BID, BMERB1, BNIP2, BPHL, BRINP1, BSPRY, BTBD10, BTBD3, BTC, BTG2, BTG3, BZW2, C12orf75, C14orf132, C1QBP, C1QL1, C1QTNF1, C1R, C1S, C1orf21, C20orf96, C2CD4B, C2CD4D, C2orf72, C3orf52, CA2, CACNA2D1, CACNA2D2, CACYBP, CADM3, CALML4, CAMK1, CAMK2D, CAMK2G, CAMKMT, CAPS2, CAPSL, CAPZB, CASR, CASTOR1, CAVIN3, CBLN4, CCDC174, CCDC175, CCDC184, CCDC186, CCDC50, CCDC62, CCDC66, CCDC68, CCDC88A, CCDC90B, CCND3, CCNG1, CCSAP, CCSER2, CCT2, CCT3, CCT5, CCT7, CCT8, CD200, CD40, CD63, CD82, CD83, CDA, CDADC1, CDC42EP3, CDC42EP5, CDH17, CDH2, CDHR2, CDK2AP1, CDKN2C, CDO1, CELF4, CEP15, CEP164, CEP19, CEP290, CETN3, CFAP36, CFAP45, CFH, CFI, CFL1, CGNL1, CGREF1, CHCHD3, CHCHD7, CHD6, CHGA, CHGB, CHMP4C, CHN2, CIB1, CIDEB, CIRSR, CKB, CKMT1B, CLDN4, CLDN7, CLDND1, CLIC1, CLIP3, CLNS1A, CLSTN3, CLYBL, CMAS, CMC1, CNBP, CNIH4, CNPY2, CNRIP1, CNTLN, COA7, COL8A1, COPE, COPG2, COPRS, COPS5, COPS7A, COQ5, COX7A2, CPPED1, CPQ, CREM, CRIP2, CRYBA2, CRYM, CSNK1E, CST3, CSTPP1, CTBS, CTH, CTHRC1, CTNNBL1, CTNND2, CTSC, CTSH, CTXN1, CUX1, CWC15, CWC27, CXCL12, CYBA, CYGB, CYP2J2, CYRIA, CYTH2, CZIB, DBN1, DCTN3, DCTN6, DDAH2, DDOST, DDX21, DDX24, DDX27, DDX39A, DHCR7, DHFR, DHRS4L2, DIO1, DIPK2A, DKC1, DKKL1, DLG2, DMTN, DNAAF2, DNAJB11, DNAJB5, DNAJC12, DNAJC17, DNAJC22, DNAJC7, DNAJC8, DNLZ, DNPH1, DOCK7, DPH5, DPP4, DRC10, DSTN, DTD1, DUSP5, DYNC1I2, DYNLT1, DYNLT3, DZIP1, EAF2, EAPP, ECHDC1, ECHDC2, ECRG4, EEF1G, EFHC1, EFNA1, EHF, EID1, EIF1, EIF2S1, EIF3D, EIF3I, EIF3L, EIF4A1, EIF4A3, EIF4E2, EIF5, EIF5A, EIF6, EIPR1, ELF2, ELF3, ELK1, ELK3, ELMOD1, ELOVL2, ELOVL4, EMD, EMG1, EML1, ENHO, ENO2, EPDR1, EPS8L3, ERH, ERI3, ERP29, ETFA, ETHE1, ETNK2, ETV1, ETV5, EXOC6, EXOSC1, EXOSC5, EXOSC8, EXOSC9, FAAP100, FAH, FAM110A, FAM114A1, FAM162B, FAM163A, FAM219B, FAM234B, FAM89A, FANCL, FBP1, FBXL12, FBXO9, FCGRT, FECH, FER, FFAR2, FGF14, FGFR1, FGFR4, FGGY, FHL3, FHOD3, FKBP11, FKBP1B, FKBP3, FKBP4, FNBP1L, FOLR3, FOXA3, FRA10AC1, FRG1, FRMD3, FRZB, FUBP1, FUNDC1, FUS, FUT8, FXYD3, FXYD5, FXYD6, GABRB3, GALE, GALK1, GALNT13, GALNT14, GALNT3, GALT, GAST, GATA6, GATB, GBP2, GCH1, GCSH, GEM, GEMIN2, GEMIN4, GET1, GFUS, GGCT, GIPC1, GLB1L2, GLCE, GLIPR2, GLO1, GLRX, GLRX2, GLRX3, GMDS, GMPR, GNA14, GNAS, GNB2, GNG2, GNL3, GNL3L, GNPDA2, GNPNAT1, GON4L, GPATCH1, GPATCH11, GPATCH4, GPM6A, GPR160, GPR173, GPX1, GRHPR, GRWD1, GSN, GSTK1, GSTM3, GSTM4, GTF2F2, GTF3C6, GTPBP3, GTPBP4, GUCY1B1, GUSB, GXYLT1, GYG1, H2AZ1, H3-3A, H3-5, HAAO, HACD4, HAP1, HAUS1, HAUS2, HDAC2, HDDC2, HDHD3, HDIP1, HEBP1, HEBP2, HES1, HHEX, HILPDA, HMGA1, HMGB1, HMGB2, HMGN2, HMGN5, HNRNPA1, HNRNPA3, HPCAL1, HS3ST1, HSBP1, HSD11B1, HSP90AB1, HSP90B1, HSPE1, HTATSF1, ID4, IDH2, IFNAR1, IFNAR2, IFT25, IFT27, IFT74, IGFBP2, IGFBPL1, IGSF23, IGSF8, IK, IL11RA, ILDR1, ILF2, ING2, INO80C, INO80D, INPP5B, INS-IGF2, IP6K2, IRF6, ISG15, ISL1, ISY1, IVNS1ABP, JPT1, KANK1, KCNIP1, KCNJ2, KCNJ8, KCNK16, KCNMB4, KCNT2, KCTD16, KCTD17, KCTD8, KDELR1, KDELR3, KIAA1217, KIN, KLF7, KNOP1, KPNA2, KRR1, KRT10, KRT18, KRT7, KRT8, KRTCAP3, LAX1, LCP1, LDHB, LDLRAD4, LEAP2, LEO1, LEPROT, LFNG, LGALS3, LHPP, LIN7B, LINGO1, LINS1, LMO4, LONRF3, LRATD1, LRRC42, LRRC49, LRRFIP1, LSM6, LTA4H, LTV1, LURAP1L, LXN, LY6H, LY96, LYAR, LYN, LYRM2, MACC1, MACIR, MACROD1, MACROH2A2, MAD2L1, MAGOH, MAGOHB, MAN1C1, MAN2A1, MAOA, MAP2K3, MAP3K5, MAPK13, MARCHF1, MARVELD2, MAX, MCFD2, MDH2, MDK, MED10, MED19, MED21, MED6, MESD, MESP2, MEST, METTL1, METTL18, METTL26, METTL5, MFGE8, MFHAS1, MGST1, MGST2, MGST3, MIF4GD, MIIP, MKRN2OS, MLLT11, MMP3, MORF4L2, MOV10, MPDZ, MPP1, MPP3, MPV17, MREG, MRPL13, MRPL16, MRPL33, MRPL39, MRPS23, MRPS31, MRPS5, MRPS6, MRPS9, MRTO4, MSH6, MSTO1, MT3, MTA1, MTAP, MTARC2, MTCH1, MTCL3, MTHFD1, MTRES1, MTURN, MTUS1, MYL6B, MYO6, N4BP2L2, NAA20, NAB2, NABP1, NAGS, NASP, NAT1, NAT10, NAV2, NBL1, NCALD, NDN, NDUFA9, NDUFAF2, NDUFAF4, NDUFS2, NDUFS4, NECTIN1, NEDD9, NEFM, NFIL3, NFKBIZ, NGDN, NGRN, NHP2, NICN1, NIFK, NIP7, NIPSNAP3A, NKAP, NKIRAS1, NMB, NME1, NME4, NME5, NME6, NME7, NMNAT3, NMT2, NOC3L, NOL10, NOP58, NPM1, NPM3, NPNT, NPRL2, NPTX2, NQO1, NR2C2AP, NRBF2, NRBP1, NRG4, NRP2, NSMCE2, NSUN3, NT5DC2, NTM, NTNG1, NUCB2, NUCKS1, NUCLEOLIN, NUDT1, NUDT17, NUDT2, NUDT5, NUFIP1, NUP37, NUTF2, NXPE2, OAT, OCIAD2, ORMDL2, OSGEP, OSGIN2, OSTC, OTUB1, OTULINL, OXR1, P2RX7, P3H4, PA2G4, PAFAH1B3, PAK1IP1, PAK3, PAOX, PAPPA2, PARD3B, PARM1, PARP11, PARP16, PARVA, PBDC1, PBX1, PBXIP1, PCDH10, PCDH9, PCID2, PCK2, PCMT1, PCNA, PDCD2L, PDE5A, PDGFA, PDHB, PDIA3, PDIA5, PDIA6, PDLIM4, PDZD11, PEA15, PEBP1, PEG10, PENK, PERP, PFDN2, PFDN4, PFN1, PGAP1, PGCKA1, PGPEP1, PGRMC2, PGS1, PHF11, PHIP, PHLDA2, PHLDB3, PI4K2B, PIGB, PIGF, PIGH, PIGK, PIGU, PIK3R1, PINX1, PKIA, PKP2, PLAAT3, PLCL1, PLEK2, PLEKHB1, PLK2, PLOD1, PLOD2, PLPP1, PLPP3, PMAIP1, PNN, PNP, POGK, POLA2, POLD2, POLE3, POLR1F, POLR2H, POLR3C, POLR3D, POLR3GL, PON2, POP4, POR, POU6F2, PPFIA2, PPIA, PPIB, PPIG, PPIL1, PPM1G, PPP1CA, PPP1R12A, PPP1R14B, PPP1R8, PPP5C, PPY, PRDX1, PRDX4, PRDX6, PRELID1, PRIM1, PRKAB1, PRKAR2B, PRKRA, PRMT1, PRNP, PROC, PRODH2, PROS1, PROX1, PRPF38A, PRPS2, PRR16, PRSS35, PSIP1, PSMA1, PSMA3, PSMA4, PSMA5, PSMA6, PSMB10, PSMB2, PSMB6, PSMB7, PSMB8, PSMB9, PSMD10, PSMD11, PSMD6, PSME1, PSME2, PTGES2, PTGFR, PTPN2, PTRH2, PTTG1IP, PUS3, PVR, PWP1, PYCR1, PYGL, PYY, QDPR, QPCTL, RAB11A, RAB11B, RAB13, RAB19, RAB25, RAB26, RAB9B, RABEPK, RABGAP1L, RABL3, RAD1, RADX, RAMAC, RAMP3, RAN, RANBP1, RANGRF, RAP1A, RARRES2, RARS1, RARS2, RASA1, RBBP8, RBM11, RBM25, RBM27, RBM3, RBM42, RBP1, RBP4, RCL1, RCN3, RELL1, REXO2, RFC2, RFTN1, RFX6, RGS16, RGS4, RHBDD2, RHOC, RHOG, RIOK1, RIOX2, RIPK3, RIPK4, RIPPLY2, RNASEH2B, RNASEL, RNF128, RNF180, RNF2, RNPS1, ROBO1, RORB, RPA2, RPAP3, RPIA, RPL22L1, RPL7L1, RPP30, RPP40, RPUSD3, RRP15, RRP8, RSL1D1, RSRC1, RSU1, RTF1, RTN1, RUVBL1, RXYLT1, S100A10, SACK1B, SAMD4A, SARNP, SAT1, SCG3, SCGN, SCLT1, SCN3A, SDAD1, SDC2, SDC4, SDCBP, SDF2, SDHAF3, SDR39U1, SDR42E1, SEC11A, SEC13, SEC22A, SECTM1, SELENBP1, SEMA6A, SEPTIN5, SEPTIN6, SEPTIN7, SERBP1, SERP2, SERPINA1, SERPINB9, SERPINF2, SERPING1, SERPINI1, SF3A3, SF3B4, SFXN4, SGCB, SGCE, SGF29, SGTB, SH3BGR, SH3BGRL, SH3BGRL2, SH3BP5, SH3GL2, SHISA5, SHISAL2B, SIM1, SINHCAF, SKAP2, SKIL, SKP1, SLAIN1, SLC12A2, SLC15A4, SLC25A14, SLC25A17, SLC25A33, SLC25A37, SLC25A4, SLC29A1, SLC35A1, SLC35D2, SLC37A1, SLC38A11, SLC39A1, SLC41A1, SLC48A1, SLC50A1, SLU7, SMARCD3, SMARCE1, SMC3, SMIM13, SMIM18, SMIM24, SMIM26, SMIM7, SMIM8, SMN1, SMYD3, SNAPC2, SNAPC3, SNCB, SNRNP40, SNRPB, SNRPD3, SNRPN, SNTB1, SNX10, SNX15, SNX5, SOD1, SORD, SOX4, SOX9, SP110, SPCS3, SPG21, SPINK1, SPOCK2, SPON2, SPR, SPRYD3, SRI, SRM, SRP19, SRP72, SRRM1, SRSF2, SRSF7, SSBP1, SSR4, SST, SSTR5, ST14, ST6GALNAC2, ST6GALNAC5, ST8SIA3, STAMBPL1, STARD10, STEEP1, STK4, STMN1, STOM, STRIP2, STX16, STXBP6, SUGT1, SULF2, SUPT3H, SVBP, SWSAP1, SYT1, SYT13, SYT5, TAC1, TACC1, TAF7, TAFA5, TAGLN, TAGLN2, TAGLN3, TANC1, TAP1, TASP1, TBC1D25, TBPL1, TBXAS1, TCEA2, TCEAL1, TCEAL7, TCEAL8, TCEAL9, TCERG1L, TCP1, TDG, TELO2, TENT5A, TERF2IP, TFR2, TGIF1, TGOLN2, TGS1, THOP1, THY1, TIMM22, TIMM50, TIMP1, TIMP3, TKT, TLCD4, TLE4, TM2D3, TM4SF4, TMA16, TMCO6, TMED4, TMED6, TMEM117, TMEM125, TMEM130, TMEM138, TMEM14C, TMEM17, TMEM185B, TMEM237, TMEM39B, TMEM51, TMEM54, TMEM59L, TMEM60, TMEM98, TMSB10, TMSB4X, TNFRSF1A, TNFRSF21, TNFSF12, TOMM20, TOMM34, TOX, TP53, TPBG, TPD52L1, TPM4, TPST1, TRAF3IP2, TRAF5, TRAFD1, TRDMT1, TRIM13, TRIM27, TRIM59, TRNP1, TSPAN14, TSPAN15, TSPAN2, TSPAN3, TSPAN6, TSPAN7, TSPO, TUBA1A, TUBA4A, TUBB, TUBB2B, TUBG1, TUFM, TXNDC12, TXNL4A, TYMS, UAP1, UBAC2, UBB, UBC, UBE2I, UBXN2B, UBXN4, UCHL1, UCK2, UCP2, UFSP2, UNC5CL, UNG, UPF3B, UPP1, UQCC4, UTP11, UXS1, VASP, VAT1L, VBP1, VIM, VMA12, VPS26B, VPS41, VRK2, VSTM2A, VSTM2L, VWA5B2, WASHC3, WDR70, WDR81, WFDC2, WNK2, WSB1, WSCD1, XRN2, YIF1A, YWHAH, ZBTB16, ZC3H8, ZC3HC1, ZCCHC17, ZCRB1, ZDHHC16, ZDHHC4, ZFAND1, ZFYVE19, ZNF365, ZNF394, ZNF414, ZNF423, ZNF703, ZNF706, ZNRD2

Column: mmc3.xlsx-delta_pig_mouse_markers-Unnamed_1
Caption: Supplementary_Table_3Enriched marker genes of endocrine cell types and their conservation
Genes (980): ABCA5, ABHD10, ABHD17B, ABHD8, ACBD4, ACHE, ACOT7, ACP1, ACP6, ACSL6, ACTG1, ACTR8, ADAMTS18, ADD3, ADGRB3, ADGRF5, ADISSP, ADPRH, ADSS2, AGFG2, AGK, AGPAT4, AHCTF1, AHI1, AKAP7, AKAP8, AKIRIN2, ALCAM, ALDH3B1, ALDH6A1, ALDOC, ALKBH2, AMBP, AMIGO2, AMOTL2, ANAPC10, ANKRA2, ANKRD50, ANP32A, ANXA11, ANXA4, ANXA5, ANXA6, AOX1, AP4B1, APIP, APLP1, APLP2, APP, ARF6, ARG1, ARHGAP29, ARHGEF25, ARHGEF9, ARID4A, ARID5B, ARL13B, ARL4C, ARVCF, ASAP1, ASAP2, ASB4, ASF1A, ASIC2, ASPH, ASS1, ATF3, ATP11B, ATP1B1, ATP2B4, ATXN10, ATXN7L1, B9D2, BAG3, BAIAP2, BAIAP2L1, BAIAP3, BAMBI, BASP1, BBOF1, BCAM, BCL10, BCL11A, BCL2L1, BCO1, BEND5, BEX1, BEX4, BLVRB, BNIP3L, BNIP5, BRI3BP, BSG, BST2, BTBD3, BTD, BTG2, BTG3, BUB3, C10orf88, C12orf75, C16orf54, C17orf58, C1orf21, C1orf210, C1orf52, C8orf88, C9orf85, CA8, CACNA1B, CACNA1H, CACNA2D2, CACNA2D3, CACNB1, CACNB3, CACYBP, CADM1, CALB1, CALM2, CAMK1, CAPSL, CAST, CAVIN3, CBARP, CBFB, CBLC, CBX8, CCDC107, CCDC112, CCDC136, CCDC148, CCDC184, CCDC39, CCDC82, CCN1, CCND3, CD151, CD164L2, CD200, CD44, CD81, CD82, CD83, CD99L2, CDC14A, CDC42SE1, CDH2, CDH22, CDHR2, CDK17, CDK5RAP2, CDO1, CELA2B, CELF2, CENPQ, CEP41, CERS2, CERS4, CETN3, CFAP263, CFAP53, CFAP61, CFDP1, CFI, CFL2, CHD1L, CHGB, CHP1, CHST8, CIBAR2, CIMIP2C, CIRBP, CITED1, CLASP1, CLASRP, CLCN5, CLDN4, CLDN6, CLDND1, CLIC1, CLIC5, CLMN, CLMP, CLSTN3, CLTRN, CLU, CNBP, CNEP1R1, CNP, CNPY4, COL27A1, COX20, CPAP, CPNE3, CPNE4, CPNE5, CPQ, CREG2, CRIP2, CRMP1, CRY1, CRYZ, CSNK1E, CSPG5, CSRP2, CST3, CTBP2, CTBS, CTRB2, CTSH, CTSO, CTXN1, CTXN2, CYRIB, CYS1, CYSTM1, DAPK1, DBP, DCAF4L2, DCLK1, DCT, DDHD1, DDX5, DENND4A, DENND5B, DEPP1, DHFR, DIPK2A, DMD, DNAH9, DNAJA1, DNAJA2, DNAJB1, DNAJB4, DNAJC12, DNASE2, DOCK1, DOCK7, DPP6, DRC1, DSG2, DTD1, DTNA, DUSP16, DUSP6, DUSP8, DYNC1I2, DYNC2H1, DYNC2I1, DYNLRB2, DYRK3, DZIP1L, EBPL, ECI2, EEF1A2, EFEMP2, EFHD2, EFNA1, EFNA5, EFNB3, EGFL7, EGR2, EGR4, EHD4, EHF, EIF2A, EIF3E, EIF3F, EIF3H, EIF4E3, ELAPOR1, ELMOD3, ELOVL7, EML1, EML2, ENKUR, ENPP2, ENTPD5, ENTPD6, EPB41L4A, EPCAM, EPS8L2, ERF, ERG28, ERGIC3, ERICH5, ESAM, ETFBKMT, ETV1, EXOC6, F11R, F2RL1, F3, F5, FAAP100, FABP5, FAM107B, FAM149A, FAM221A, FAM81A, FBP1, FBXL3, FBXO17, FBXO21, FERMT1, FEZ1, FFAR4, FGF12, FGF14, FGF9, FGGY, FHAD1, FILIP1, FKBP14, FLYWCH1, FOLR1, FOSL1, FOXP1, FRK, FUBP1, FXYD3, FXYD6, FYN, GABBR1, GABPB1, GABRB3, GALNT11, GALT, GAP43, GAS2L1, GATA6, GATM, GBE1, GC, GCA, GEMIN4, GFRA1, GK, GNAS, GNB2, GNB4, GNG2, GOLGA7B, GOLIM4, GOLPH3L, GPC4, GPLD1, GPM6A, GPR183, GPR75-ASB3, GPR85, GPRASP1, GPRASP2, GPRASP3, GPRC5A, GPRC5B, GPRC5C, GPRIN1, GPX1, GPX3, GRB14, GRIA3, GSPT2, GSTM3, GTF2E1, GTF2E2, GUCY1B1, GYS1, H2AZ2, H3-5, HACD1, HACD2, HACL1, HACL2, HADHB, HAP1, HAT1, HAUS1, HAUS7, HDAC1, HDHD2, HDIP1, HEBP1, HEXB, HHEX, HLF, HMG20A, HMGB3, HMGN1, HMGN2, HMGN3, HMGN5, HNF4A, HNRNPA1, HNRNPF, HNRNPK, HPCAL1, HPRT1, HSP90AA1, HSPA8, HSPB1, HSPH1, HYAL1, IDI1, IER3, IFIT3, IFITM2, IFNAR2, IFNGR1, IFNGR2, IFT122, IFT25, IFT80, IGBP1, IGF2BP3, IGFBP7, IGSF1, IGSF5, IGSF8, IL11RA, IL15RA, IL17RC, IL18, IL18BP, IMPA1, ING3, IQCB1, IRF2BPL, IRF7, ISL1, ISOC1, ISYNA1, ITGB1, ITM2B, ITPR1, IVNS1ABP, JAM2, JAM3, JUP, KAT8, KAZALD1, KAZN, KCNC2, KCNH2, KCNIP4, KCNK1, KCTD1, KCTD8, KHDRBS2, KIFC3, KLC3, KLF7, KLHDC2, KLHDC8B, KLHL13, KLHL26, KPTN, KRT8, KRTCAP3, LATS2, LCA5, LDLRAD3, LGMN, LIG1, LIMA1, LIMK2, LIN52, LINGO1, LMO7, LNX1, LONRF1, LPIN2, LRCH2, LRP1, LRPAP1, LRRC24, LRRC42, LRRC49, LSR, LURAP1, LY6H, MAFF, MAGOHB, MAN1C1, MAN2A1, MAP1S, MAPK13, MARCHF11, MBIP, MCM6, MCU, MCUB, MED6, MEF2C, MEIS2, MEST, MET, METTL6, METTL8, MEX3C, MFGE8, MGARP, MGAT5, MIA, MID1IP1, MIF4GD, MISP, MLF1, MLLT11, MOV10, MPG, MPHOSPH6, MPP1, MPP2, MPST, MPZ, MRNIP, MRPS6, MRTFB, MSH3, MSI1, MTCL3, MTUS2, MXRA7, MYADM, MYH10, MYO1E, NAA20, NAA38, NAAA, NAB1, NAB2, NACA, NACC2, NAE1, NALF1, NAP1L3, NAPRT, NAT14, NAXE, NBL1, NCALD, NCS1, NDN, NDUFAF2, NEBL, NECTIN2, NEFM, NEMP1, NEURL1, NGB, NHSL1, NICOL1, NME7, NNAT, NOL4L, NOSTRIN, NPAS4, NPM1, NPNT, NPR2, NPTX1, NPTX2, NRIP1, NRP2, NRSN1, NSMCE4A, NTM, NUDC, NUDT11, NUDT4, NYAP1, OAZ2, OCLN, OCRL, OGFOD3, OGFRL1, OLFM1, OSBPL3, OSCP1, OSGIN1, OSGIN2, OXTR, P3H4, PACSIN1, PAFAH1B3, PAK1, PAK3, PAK5, PAK6, PALLD, PALM, PAM, PAMR1, PARM1, PARP4, PARP9, PBX1, PBXIP1, PCBP4, PCDH9, PCP4, PDCL3, PDE4D, PEA15, PER3, PERP, PEX5L, PFKL, PFKP, PGAP4, PGRMC1, PHYHIPL, PIGF, PIGX, PIK3C2G, PIK3IP1, PITPNC1, PJA1, PKIA, PKIG, PKP2, PLAGL1, PLCB1, PLCB4, PLD1, PLD3, PLEKHA2, PLEKHB1, PLEKHJ1, PLIN2, PLIN3, PLK2, PLPP2, PLPP3, PLS3, PLXNB1, PNISR, PNRC1, POLR2M, POLR3GL, PPFIA2, PPFIBP1, PPM1D, PPP1R15A, PPP1R9A, PPP2R2A, PPP2R5B, PPY, PRCP, PRDX4, PRKD2, PRKRA, PRMT2, PRMT2IP, PRMT6, PROS1, PROX1, PRPF38B, PRR13, PRR7, PRSS23, PRXL2A, PSD, PSMB10, PSMB8, PSMC3IP, PSME1, PTK2B, PTN, PTPN13, PTPRK, PTPRM, PTPRZ1, PYCARD, PYGB, PYY, RAB28, RAB3B, RABGAP1L, RAI2, RAMP1, RAMP2, RANGRF, RAP1B, RAP1GAP, RAPGEF6, RARG, RASGEF1A, RBBP7, RBFOX3, RBM11, RBM22, RBMS1, RBMS3, RBP1, RBP4, RCAN1, RCCD1, RCN2, RCN3, REM2, RESP18, RFC3, RFXANK, RGS17, RGS2, RGS7, RGS9, RHEB, RHOC, RIDA, RIIAD1, RNASET2, RND3, RNF113A, RNF19A, RNF208, RNF32, RNFT1, RORC, RPA3, RPL14, RPL23A, RPL3, RPL35A, RPL7, RPP30, RPS4X, RPS9, RSPH1, RSPH9, RSU1, RTKN, RTN1, RUNX1T1, RWDD2A, S100A10, S100A16, SAMD15, SCARA3, SCARB1, SCML4, SCN3A, SCN3B, SCN9A, SCOC, SDC2, SEC61A2, SELENBP1, SEMA3C, SEMA3E, SEMA4A, SEPTIN10, SEPTIN7, SERINC2, SERP2, SERPINB9, SERPINE2, SERPING1, SERPINH1, SERTAD1, SERTAD2, SESN1, SF3B4, SFXN4, SFXN5, SGCB, SGCE, SH2D5, SH3BGR, SH3BGRL, SH3BGRL2, SHISAL1, SHISAL2B, SIM1, SINHCAF, SLBP, SLC16A11, SLC16A6, SLC16A7, SLC25A14, SLC25A17, SLC25A33, SLC29A4, SLC35G2, SLC38A5, SLC39A11, SLC39A14, SLC4A3, SLC4A4, SLC6A6, SLF1, SMARCA1, SMARCA2, SMC6, SMCO4, SMIM11, SMPD3, SMU1, SNAP47, SNCA, SNCB, SNRPN, SNU13, SNW1, SNX14, SNX15, SNX24, SNX9, SOCS2, SORCS2, SORD, SP4, SPATA6, SPATA7, SPIN1, SPINT2, SPIRE2, SPOCK1, SPOCK3, SPP1, SPR, SPRED2, SPSB1, SPTSSA, SRC, SRI, SRSF5, SRXN1, SS18, SSBP2, SSBP4, SST, ST14, ST3GAL5, ST3GAL6, ST6GALNAC5, ST8SIA3, STARD5, STIP1, STK25, STK32A, STK39, STMN3, STX16, STX1A, STXBP6, SULT4A1, SUMO2, SUPT20H, SUSD4, SYNE2, SYNGR3, SYPL1, SYT1, SYT5, SYTL5, TAGLN3, TAMALIN, TAX1BP3, TBPL1, TCAF1, TCEA3, TCEAL1, TCF4, TCP1, TEC, TEKT2, TENM4, TERF1, TESC, TET1, TGIF1, THRA, THRB, TIMM21, TIMP2, TIPIN, TLE1, TLE4, TM2D3, TMBIM1, TMCC3, TMED4, TMED6, TMEM106C, TMEM123, TMEM130, TMEM132B, TMEM151A, TMEM168, TMEM216, TMEM237, TMEM53, TMEM59L, TMEM60, TMIE, TMSB10, TMTC1, TNFRSF12A, TNIP1, TOX, TP53, TP53I11, TPD52L1, TPM1, TPPP3, TPRKB, TPST1, TRAF4, TRAF5, TRIM2, TRIM32, TRIOBP, TRIP10, TRIQK, TRNAU1AP, TRNP1, TRO, TRPS1, TSC22D4, TSPAN12, TSPAN15, TSPAN6, TSPO, TSPYL5, TSR2, TST, TTC3, TTLL3, TUBB2B, TUSC3, TYW5, UBA2, UBE2B, UBE2E2, UBE2L6, UBE2V2, UCHL1, UCP2, UGP2, UIMC1, USP11, USP14, VAT1L, VGLL4, VIM, VMP1, VOPP1, VPS37D, VWA5B2, WBP2, WDR46, WDR54, WDR83, WDR91, WEE1, WRNIP1, XPA, YAF2, YPEL3, YWHAE, YWHAH, ZBTB20, ZC2HC1A, ZDHHC14, ZFHX4, ZFP36, ZFP37, ZNF219, ZNF23, ZNF365, ZNF395, ZNF580, ZNHIT6, ZNRF3, ZUP1, ZWINT, ZYX

Column: mmc3.xlsx-PP_human_marker_conservation-Supplementary_Table_2G_Conservation_of_human_enriched_marker_genes_in_PP_cells
Caption: Supplementary_Table_3Enriched marker genes of endocrine cell types and their conservation
Genes (1074): AARSD1, ABAT, ABCA1, ABCB1, ABCC9, ABCD3, ABHD15, ABL2, ACBD3, ACHE, ACLY, ACOT11, ACOT7, ACSL1, ACTL6B, ADAM10, ADAR, ADD3, ADGRL1, ADGRL2, AGAP3, AGPAT2, AGPAT5, AGRN, AGTR1, AHR, AK4, AK9, AKAP12, AKAP9, ALAS1, ALDH18A1, ALDH1A1, ALDH2, ALDH6A1, ALDH7A1, AMER3, AMOTL1, AMPD2, ANG, ANK3, ANKH, ANKRA2, ANKRD17, ANKRD28, ANKRD54, ANXA6, AOX1, AP1B1, AP1M2, AP3B2, AP5B1, APOBEC2, APPBP2, AQP3, ARAP1, ARFGEF3, ARHGAP24, ARHGAP35, ARHGAP5, ARHGEF12, ARHGEF28, ARHGEF3, ARID1B, ARID3A, ARID4A, ARL15, ARMCX4, ARNT2, ARRDC3, ASGR1, ASL, ATG13, ATG16L1, ATG2A, ATG9A, ATOSA, ATP13A1, ATP2B4, ATR, ATRN, AVL9, B3GALT2, B3GALT5, B9D1, BAHD1, BANK1, BAZ2B, BBLN, BBS12, BBX, BCOR, BCR, BEX3, BHLHE41, BIVM, BLTP2, BMERB1, BMF, BMPR1A, BPHL, BPNT1, BRAF, BRAT1, BTBD2, BTBD6, BTG2, C11orf96, C17orf75, C19orf81, C1QTNF4, C1RL, C1orf21, C1orf210, C2CD5, C6orf62, CA10, CABP7, CACFD1, CACNA1A, CACNA1C, CACNA1D, CACNA1H, CACNA2D1, CACNA2D2, CACNA2D3, CALB1, CALCOCO1, CAMK1D, CAMK2N1, CAMSAP3, CAND1, CARD11, CARF, CARHSP1, CARM1, CARTPT, CASD1, CASK, CBR4, CBX7, CC2D1A, CCDC12, CCDC198, CCDC74B, CCDC8, CCND2, CCNY, CCP110, CD44, CD74, CD81, CDC34, CDK5RAP3, CDO1, CEACAM1, CEMIP2, CENPB, CEP126, CEP350, CERKL, CFAP276, CFLAR, CHD3, CHD4, CHD5, CHD8, CHDH, CHGB, CHIC1, CHM, CHN2, CHPF2, CIDEB, CKB, CLCN4, CLEC11A, CLOCK, CLPTM1L, CLSTN1, CLSTN3, CLU, CMTM8, CMTR1, CNNM3, CNOT10, CNOT6, CNTLN, CNTRL, COG7, COL6A2, COL9A2, COPA, COXFA4L3, CPA1, CPB1, CPEB2, CPSF1, CRACR2B, CRAT, CREB1, CREBBP, CREBZF, CRIM1, CRIP2, CRKL, CRYZ, CSAD, CSNK1G2, CSTF3, CTNNA1, CTNND1, CTRC, CTSB, CTSS, CTTNBP2, CTXN1, CTXN2, CUL7, CUX1, CWF19L2, CXXC1, CXXC4, DCAF15, DCAF5, DCTN4, DCXR, DDB1, DDR1, DEGS2, DENND2B, DENND4C, DEPTOR, DGAT1, DGCR2, DGKD, DHX9, DIDO1, DIP2A, DIPK1B, DIS3L2, DLG3, DMD, DMTN, DNAH5, DNAJC22, DNAJC6, DOP1A, DPY19L4, DPYSL2, DPYSL3, DSC2, DSCAML1, DSG2, DTNA, DTNB, DUSP6, DVL3, DYNC1H1, DYNC2H1, DYRK2, DZIP3, ECE1, ECHDC2, EDEM3, EGR1, EGR2, EGR4, EHF, EIF2AK4, EIF3B, EIF4G3, ELAPOR1, ELL2, EMC1, EML3, ENAH, ENPP1, ENTPD2, EPAS1, EPB41L2, ERBIN, ESRRG, ETFB, ETV1, EVA1A, EVL, EXOC4, EXOC7, EYA3, F11R, FAAH, FABP5, FAM120A, FAM167A, FAM174B, FAM193A, FAM20B, FAM234A, FANCL, FBLIM1, FBLL1, FBXO34, FFAR2, FGB, FGD4, FGF12, FGF14, FGFBP3, FGFR1, FHIP1B, FHIP2B, FKBP15, FN3K, FNDC3B, FOCAD, FOS, FOXN3, FRRS1L, FRY, FURIN, FUT8, FXYD2, FXYD3, FXYD6, FZD3, FZD5, GAD2, GADD45G, GALC, GALNT1, GALT, GAS2, GATA6, GBA1, GBA2, GBF1, GCDH, GCN1, GIPR, GIT2, GLB1, GLRB, GLRX, GLT8D2, GLUL, GMCL1, GNA11, GNAI2, GNAZ, GNPTAB, GOLM2, GOLPH3, GOPC, GPATCH2, GPC6, GPR180, GPRASP2, GPRIN1, GRAMD1A, GRAMD1B, GRK2, GSTO1, GTF2IRD2, GTF3C1, GUCY1A1, GXYLT1, H1-10, H1-4, HCFC1, HDAC5, HDAC9, HECTD2, HERC2, HEXD, HGSNAT, HID1, HIPK3, HLCS, HMGXB4, HNF1A, HNF4A, HNMT, HOMER1, HPGD, ID1, ID2, ID3, ID4, IDS, IER5L, IFI27L2, IFI35, IFIT3, IFNGR2, IFT122, IKBKB, IL17RB, IL17RC, IL1RAP, IL6ST, ILRUN, IMPA2, INAFM1, INO80D, INPP4B, INPP5F, INSR, INTS1, INTS3, IP6K1, IRF1, IRF2BPL, IRGQ, ISL1, ITGA1, ITGA2, ITGA3, ITGB8, ITM2C, JAM3, JMJD4, JUNB, KANK1, KCNC2, KCNC4, KCNH2, KCNH6, KCNJ3, KCNJ8, KCNK12, KCTD17, KCTD3, KDM2A, KDM3B, KDM4B, KDM5B, KDM7A, KHSRP, KIAA0040, KIAA0319L, KIAA1549, KIAA1614, KIAA1671, KIAA1958, KIAA2013, KIDINS220, KIF5A, KIFAP3, KISS1R, KLC4, KLF16, KLF9, KLHDC3, KLHDC8B, KLHL23, KLHL24, KLHL3, KRTCAP3, KSR2, LAMA5, LAMB1, LAMB3, LAMC2, LANCL2, LAPTM4B, LAT2, LDLRAD4, LGALS3BP, LGMN, LIMCH1, LIMD2, LINS1, LITAF, LLGL2, LMBR1, LMO4, LMTK2, LNX1, LNX2, LONRF2, LRBA, LRCH3, LRCH4, LRMDA, LRP6, LRRC8D, LRRIQ1, LTA4H, LTBP3, LUC7L, LZTS3, MACROH2A2, MAF, MAGED1, MALL, MAMLD1, MAN2A2, MAN2C1, MANEAL, MAP1B, MAP2, MAP2K6, MAP3K2, MAP3K8, MAP7D2, MAPK11, MAPK8IP2, MARCHF1, MARCHF3, MARCHF4, MARCKSL1, MAT2A, MATCAP1, MAU2, MBD3, MBOAT2, MBTPS1, MCL1, MDFIC, MED13L, MED14, MED24, MEGF8, MEIS1, MEIS2, MGRN1, MGST1, MIA2, MID1, MIDN, MINDY3, MINK1, MIS18BP1, MLIP, MLLT3, MMP15, MMP7, MOB3A, MON1B, MORN4, MOV10, MPND, MPP2, MPRIP, MROH1, MSH3, MT-ATP6, MT-CYB, MT2A, MTA1, MTHFD1, MTHFD2L, MTHFR, MTMR11, MUC13, MVB12A, MXD4, MYH10, MYLIP, MYO1B, MYO9A, MYRF, NAA38, NAA40, NAAA, NADK, NADSYN1, NAGA, NAGLU, NAGPA, NALF1, NAP1L3, NASP, NAV1, NBAS, NBEA, NBL1, NBR1, NCBP1, NCEH1, NCOA7, NDST1, NEIL1, NEK7, NELFB, NEMF, NET1, NEURL1, NFASC, NFATC3, NFIA, NFKBIZ, NHERF1, NHERF2, NIBAN2, NICOL1, NKX2-2, NLGN1, NMNAT2, NOP14, NPAS2, NPDC1, NPHP4, NPNT, NPTN, NR2F2, NRP1, NSG2, NUBP1, NUMA1, NUMB, NUP188, NUP214, OBSL1, OCLN, OCRL, OGA, OLFM2, ORAI2, OSBPL10, PABIR2, PACS2, PAK3, PALM, PAM, PAPSS1, PARD3, PARM1, PAX6, PBLD, PBX1, PBX3, PBXIP1, PCDH10, PCDH8, PCDH9, PCGF3, PCLO, PCMTD1, PCNT, PCNX3, PCSK7, PDE9A, PDGFA, PDLIM4, PDS5B, PEG10, PEX26, PEX6, PFKL, PFKP, PGAP6, PGBD5, PGM2L1, PGPEP1, PGR, PHC1, PHC2, PHF10, PHF2, PHF21A, PHIP, PHYHIPL, PI4KA, PIK3CA, PKD1, PKM, PKNOX1, PLCB1, PLD3, PLEC, PLEKHA5, PLEKHB1, PLEKHG3, PLIN2, PLIN3, PLK2, PLS1, PLS3, PLSCR4, PLXNB1, PLXNB2, PMAIP1, PNISR, PNMA2, PNPLA6, POLD4, POLR2J3, POMT1, PON2, POU2F1, POU6F2, PPP1R12C, PPP1R9A, PPP3CA, PPY, PRKAA1, PRKACB, PRKAR1B, PRKAR2B, PRKD2, PRKD3, PRLR, PRMT9, PROCR, PROS1, PROSER3, PRPF8, PRPH, PRRC2B, PRRG4, PRRT3, PSD, PSMB10, PSMD5, PTBP1, PTCD3, PTK2B, PTK7, PTOV1, PTP4A3, PTPN13, PTPN23, PTPRG, PTPRK, PUM1, PWWP2A, PXK, RAB3C, RAB40C, RABEP2, RABGAP1L, RABL6, RAC3, RAI1, RAI14, RALGAPA2, RALGPS1, RANBP2, RAP1GAP, RAPH1, RASAL2, RASSF7, RBKS, RBM12, RBM4, RBM41, RBP1, RBPMS, RCAN3, RCBTB2, RELB, REM2, RETREG3, REV3L, RFX1, RGN, RGP1, RHOBTB3, RHOU, RIC3, RICTOR, RIPPLY3, RNASEH2C, RNF128, RNF157, RNF180, RNF25, ROGDI, RORA, RPUSD2, RTL5, RTN1, RTN2, RXRA, RYK, S100A10, S100B, SAMD11, SAMD5, SAP30, SAP30L, SAV1, SBNO2, SCAF4, SCAF8, SCD, SCG2, SCIN, SCMH1, SCN3B, SCRN1, SDK1, SEC16A, SEC24C, SEC24D, SELENBP1, SELENOI, SELENOM, SELENOP, SEMA3E, SEMA4B, SEMA4C, SEPTIN8, SF3B3, SFT2D2, SFXN1, SGPP1, SGSM2, SGSM3, SH3GLB2, SH3KBP1, SH3PXD2A, SH3RF1, SH3TC1, SHISAL2B, SHLD2, SHROOM3, SIGIRR, SIRT3, SKAP2, SKIC2, SLC25A16, SLC25A45, SLC2A13, SLC30A6, SLC35E2B, SLC37A3, SLC38A10, SLC39A8, SLC39A9, SLC40A1, SLC43A2, SLC44A3, SLC44A4, SLC4A10, SLC4A4, SLC66A1, SLC6A4, SLC7A14, SLC8A1, SLITRK6, SMAD4, SMAD5, SMAD7, SMAD9, SMARCA1, SMARCD3, SMG5, SMIM1, SMIM24, SMOC1, SMOX, SNAP25, SNTG1, SNX7, SOAT1, SOBP, SOCS5, SOD2, SORBS2, SORD, SOS2, SOWAHA, SOX4, SOX6, SP100, SP110, SPATA24, SPATS2L, SPEN, SPG11, SPG7, SPHK1, SPHK2, SPIDR, SPIN1, SPINK1, SPIRE1, SPIRE2, SPOCK1, SPPL3, SPSB3, SPTAN1, SPTB, SPTBN1, SPTBN4, SRF, SRRM3, SSBP3, ST14, ST3GAL2, STAT1, STAT6, STEAP2, STIM2, STK33, STMN1, STX7, STXBP5, SUOX, SVIP, SYMPK, SYNE1, SYNPO, SYT17, TACC2, TAF8, TANC2, TAPBPL, TBC1D1, TBC1D13, TBC1D24, TBC1D30, TBC1D4, TBC1D8B, TBC1D9B, TCAF1, TCF4, TDRKH, TEAD1, TENM2, TENM3, TET2, TEX2, TFEB, TGFBR1, TGFBR2, TGFBR3L, TGFBRAP1, THADA, THAP4, THOP1, THSD7A, TIMP1, TIPARP, TJP2, TLE5, TM4SF4, TM9SF4, TMEM125, TMEM144, TMEM154, TMEM176A, TMEM176B, TMEM184B, TMEM47, TMEM59L, TMEM67, TMEM86B, TMEM8B, TMOD3, TMSB10, TMT1A, TNFRSF11A, TNFRSF19, TNKS2, TNRC6A, TOP2B, TOX, TOX3, TP53I11, TP53INP1, TPBG, TRAF3, TRAPPC14, TRAPPC9, TRIM2, TRIM28, TRIM8, TRIP12, TRPS1, TRUB1, TSC2, TSLIG3B, TSPAN7, TSPO, TTC14, TTC17, TTLL12, TTPAL, TUBB2B, TUBB6, TUBGCP2, TUT4, TUT7, TXNRD2, TYK2, UBA1, UBA6, UBB, UBE2O, UBE2Z, UBN2, UBP1, UBR3, UBXN7, UEVLD, UGGT1, UGT8, UHRF2, UNC119B, UNC45A, UNC5CL, UNC80, UPF1, USH1C, USP13, USP24, USP25, USP32, USP37, USP38, USP7, UTP14C, VEGFC, VEZT, VGF, VGLL4, VIL1, VMP1, VPS13A, VPS35L, VPS52, VPS54, VWA1, VWA5B2, WDFY1, WDFY3, WDR26, WDR6, WDR7, WDR82, WDTC1, WIPI2, WLS, WNK3, WNT4, WSB1, WWC1, WWOX, WWP1, XPA, XPO6, XPR1, YPEL2, ZBTB20, ZBTB41, ZBTB44, ZC2HC1A, ZC3H7B, ZCCHC14, ZFP14, ZNF358, ZNF365, ZNF398, ZNF444, ZNF503, ZNF512, ZNF512B, ZNF579, ZNF608, ZNF609, ZNF618, ZNF629, ZNF784, ZNF787, ZNF827, ZNHIT1, ZNRF1, ZNRF2, ZSWIM8, ZXDC
